Paper: PMC12042899
Source: Rummagene, which extracts columns of genes from supplementary tables. Genes are given as human symbols even where the study used another organism, and not in the table's order.

Column: sciadv.adu0419_sm.pdf-22-Marker
Genes (19): IL3RA NCAM1 IL10 CD14 CD27 IL5 PDCD1LG2 CD19 CD4 PTPRC B3GAT1 IL4 CD163 TNF CD8A KLRB1 HLA-E CD38 IL13

Column: sciadv.adu0419_sm.pdf-23-Target
Genes (16): G6PD PKM THBD CD19 CLEC4C CCR7 NCAM1 CD4 KLRB1 SDHA CD14 PTPRC CD8A PTGDR2 CPT1A SLC2A1

Column: sciadv.adu0419_sm.pdf-24-Target
Genes (12): CD8A CD4 CD27 CD14 CCR7 CD19 B3GAT1 NCAM1 CD38 KLRB1 TNF KLRC2
